Paper: PMC8536636
Source: Rummagene, which extracts columns of genes from supplementary tables. Genes are given as human symbols even where the study used another organism, and not in the table's order.

Column: 204_2021_Article_3141.nxml--HubGene
Caption: EHMN, HumanCyc, INOH, KEGG, NetPath, Reactome, Signalink, SMPDB, Wikipathways, UniProt, InterPro (Kamburov et al. 20**1**)  Overview of the properties of the modules associated with the stress responseCTHSESN2PDIA6RRM2BTIGARGADD45AFKBP2DNAJB1DNAJA1NDUFA4L2CXCL5IRAK2IRF1CXCL1TIMP1IFI44LPARP9PSMB8RRAGDSLC2A2STOML2MRPS33CUEDC2MRPS2NDUFA8APEX1TXNRD1CBR3MEF2DHNRNPDLPSMD6UNC119BSIRT1PORCYP1A1
Genes (35): APEX1 CBR3 COXFA4L2 CTH CUEDC2 CXCL1 CXCL5 CYP1A1 DNAJA1 DNAJB1 FKBP2 GADD45A HNRNPDL IFI44L IRAK2 IRF1 MEF2D MRPS2 MRPS33 NDUFA8 PARP9 PDIA6 POR PSMB8 PSMD6 RRAGD RRM2B SESN2 SIRT1 SLC2A2 STOML2 TIGAR TIMP1 TXNRD1 UNC119B

Column: 204_2021_3141_MOESM11_ESM.xlsx-S5-Unnamed_1
Caption: Supplementary file11 (XLSX 25545 KB)
Genes (259): ADNP AHR AR ARID1A ARID1B ARID2 ARNT ASCL1 ATF1 ATF2 ATF3 ATF4 ATF6 ATRX BACH1 BACH2 BCL3 BMAL2 CDX1 CDX2 CEBPA CEBPB CEBPD CEBPE CEBPG CLOCK CREB1 CREB3 CTCF CTCFL CUX1 DDIT3 DNMT3B DUX4 E2F1 E2F2 E2F3 E2F4 E2F6 EGR1 ELF1 ELF2 ELF3 ELK1 ELK3 ELK4 EN1 EPAS1 ERF ERG ESR1 ESR2 ETS1 ETS2 ETV3 ETV4 ETV6 FLI1 FOS FOSL1 FOSL2 FOXA1 FOXA2 FOXA3 FOXD3 FOXK2 FOXL2 FOXM1 FOXO1 FOXO3 FOXO4 FOXO6 FOXP1 GATA2 GATA3 GATA6 GRHL2 HEY2 HHEX HIC1 HIF1A HNF1A HNF4A HNF4G HOXA10 HOXA9 HOXB13 HOXB7 HOXC11 HOXD3 HSF1 HSF2 IRF1 IRF2 IRF8 IRF9 JUN JUND KDM5A KLF10 KLF15 KLF2 KLF3 KLF4 KLF6 KLF9 KMT2A KMT2B LHX2 MAFB MAFF MAFG MAFK MAX MEF2A MEF2D MIER1 MITF MNT MTA2 MXI1 MYBL1 MYBL2 MYF6 MYNN MYOD1 MYOG NCOA1 NCOA2 NCOA3 NCOR1 NFAT5 NFE2 NFE2L2 NFIA NFIC NFKB1 NFKB2 NFKBIA NFYA NR0B1 NR1H2 NR1H3 NR1H4 NR1I2 NR2F2 NR2F6 NR3C1 NR3C2 NR4A1 NRF1 ONECUT1 PAX1 PAX2 PAX3 PAX5 PAX8 PBX1 PBX3 PDX1 PGR POU2F1 POU2F2 POU4F2 POU5F1 PPARA PPARG PRDM1 PROX1 PURA RARA RARG REL RELA RELB RFX1 RFX5 RUNX1 RUNX2 RXRA RXRB RXRG SMAD1 SMAD3 SMAD4 SMAD5 SMAD7 SMARCC1 SNAI1 SOX11 SOX13 SOX2 SOX4 SOX8 SP1 SP100 SP3 SPI1 SREBF1 SREBF2 SRF SSRP1 STAT1 STAT2 STAT3 STAT4 STAT5B TAF1 TAL1 TBP TCF12 TCF3 TCF4 TCF7 TCF7L1 TCF7L2 TEAD1 TEAD4 TF TFAP2A TFAP2C TFAP4 TFCP2 TFDP1 TGIF2 THAP1 THAP11 THRB TP53 TP63 TSC22D3 TSC22D4 TWIST1 UBTF USF1 VDR XBP1 YBX1 ZBTB11 ZBTB17 ZBTB33 ZBTB7A ZC3H8 ZEB1 ZEB2 ZFX ZHX1 ZHX2 ZNF143 ZNF197 ZNF202 ZNF217 ZNF263 ZNF384 ZNF584 ZNF592 ZNF639 ZNF644 ZNF766

Column: 204_2021_3141_MOESM11_ESM.xlsx-S6-Unnamed_1
Caption: Supplementary file11 (XLSX 25545 KB)
Genes (517): ADNP AHR AR ARID1A ARID1B ARID2 ARID3A ARNT ASCL1 ATF1 ATF2 ATF3 ATF4 ATF5 ATF6 ATF6B ATF7 ATRX BACH1 BACH2 BATF BCL11A BCL3 BCL6 BHLHA15 BHLHE22 BHLHE40 BHLHE41 BMAL1 BMAL2 CDC5L CDX1 CDX2 CEBPA CEBPB CEBPD CEBPE CEBPG CLOCK CREB1 CREB3 CREB3L1 CREB3L2 CREB3L3 CREB3L4 CREB5 CREM CTCF CTCFL CUX1 CXXC1 DBP DDIT3 DEAF1 DLX5 DMAP1 DMTF1 DNMT3A DNMT3B DUX4 E2F1 E2F2 E2F3 E2F4 E2F5 E2F6 E2F7 E2F8 EBF1 EBF3 EGR1 EGR2 EGR3 ELF1 ELF2 ELF3 ELF4 ELF5 ELK1 ELK3 ELK4 EN1 EOMES EPAS1 ERF ERG ESR1 ESR2 ESRRA ESRRB ETS1 ETS2 ETV1 ETV3 ETV4 ETV5 ETV6 ETV7 FLI1 FOS FOSB FOSL1 FOSL2 FOXA1 FOXA2 FOXA3 FOXC1 FOXD3 FOXE1 FOXF1 FOXF2 FOXG1 FOXH1 FOXJ2 FOXK1 FOXK2 FOXL2 FOXM1 FOXN4 FOXO1 FOXO3 FOXO4 FOXO6 FOXP1 FOXP2 FOXP3 FOXQ1 GABPA GATA1 GATA2 GATA3 GATA4 GATA6 GATAD1 GBX2 GFI1 GFI1B GLI1 GLI2 GLI3 GRHL2 GTF3A HBP1 HES1 HES5 HEY1 HEY2 HEYL HHEX HIC1 HIF1A HINFP HIVEP1 HIVEP2 HLX HMBOX1 HMGA1 HMGA2 HNF1A HNF1B HNF4A HNF4G HOPX HOXA1 HOXA10 HOXA5 HOXA7 HOXA9 HOXB13 HOXB4 HOXB7 HOXC11 HOXC6 HOXD13 HOXD3 HOXD9 HSF1 HSF2 ID1 ID2 ID3 IKZF1 IRF1 IRF2 IRF3 IRF4 IRF6 IRF8 IRF9 JARID2 JDP2 JUN JUNB JUND KAT5 KDM5A KDM5B KLF1 KLF10 KLF11 KLF13 KLF14 KLF15 KLF16 KLF2 KLF3 KLF4 KLF5 KLF6 KLF8 KLF9 KMT2A KMT2B L3MBTL1 LEF1 LHX2 LMX1B LYL1 MAF MAFA MAFB MAFF MAFG MAFK MAX MAZ MBD1 MEF2A MEF2B MEF2C MEF2D MEIS1 MEIS2 MEOX2 MIER1 MITF MLX MLXIP MLXIPL MNT MSC MSX1 MSX2 MTA1 MTA2 MTA3 MTF1 MXI1 MYB MYBL2 MYC MYCN MYF6 MYNN MYOD1 MYOG MZF1 NANOG NCOA1 NCOA2 NCOA3 NCOR1 NCOR2 NEUROD1 NFAT5 NFATC1 NFATC3 NFATC4 NFE2 NFE2L1 NFE2L2 NFIA NFIB NFIC NFIL3 NFIX NFKB1 NFKB2 NFKBIA NFKBIZ NFYA NFYB NFYC NHLH2 NKX2-1 NKX2-3 NKX2-5 NKX3-1 NONO NPAS2 NR0B2 NR1D1 NR1H2 NR1H3 NR1H4 NR1I2 NR1I3 NR2C1 NR2C2 NR2F1 NR2F2 NR2F6 NR3C1 NR3C2 NR4A1 NR4A2 NR4A3 NR5A1 NR5A2 NRF1 ONECUT1 OTX2 OVOL2 PAX1 PAX2 PAX3 PAX5 PAX6 PAX8 PAX9 PBX1 PBX2 PBX3 PDX1 PGR PHOX2B PITX1 PITX2 PKNOX1 PLAGL1 PLAGL2 POU2F1 POU2F2 POU3F1 POU3F2 POU4F2 POU5F1 PPARA PPARD PPARG PRDM1 PRDM14 PROX1 PURA RARA RARB RARG RBPJ RBPJL RCOR1 REL RELA RELB REST RFX1 RFX2 RFX3 RFX5 RORA RORC RUNX1 RUNX2 RUNX3 RXRA RXRB RXRG SALL4 SATB1 SATB2 SFPQ SHOX SHOX2 SIX1 SIX2 SIX5 SMAD1 SMAD2 SMAD3 SMAD4 SMAD5 SMAD6 SMAD7 SMAD9 SMARCA1 SMARCC1 SMARCC2 SNAI1 SNAI2 SNAPC4 SOX10 SOX11 SOX13 SOX17 SOX2 SOX4 SOX6 SOX8 SOX9 SP1 SP100 SP2 SP3 SP4 SP6 SP7 SPDEF SPI1 SPIB SREBF1 SREBF2 SRF SRY SSRP1 STAT1 STAT2 STAT3 STAT4 STAT5A STAT5B STAT6 TAF1 TAL1 TBP TBPL1 TBX2 TBX21 TBX3 TBXT TCF12 TCF25 TCF3 TCF4 TCF7 TCF7L1 TCF7L2 TEAD1 TEAD2 TEAD3 TEAD4 TEF TF TFAP2A TFAP2B TFAP2C TFAP4 TFCP2 TFDP1 TFDP2 TGIF1 TGIF2 THAP1 THAP11 THRA THRB TLX1 TP53 TP63 TP73 TRERF1 TSC22D1 TSC22D3 TSC22D4 TWIST1 TWIST2 UBTF USF1 USF2 VDR WT1 XBP1 YBX1 YY1 ZBED1 ZBTB11 ZBTB14 ZBTB16 ZBTB17 ZBTB2 ZBTB33 ZBTB5 ZBTB7A ZBTB7B ZC3H8 ZEB1 ZEB2 ZFHX3 ZFX ZHX1 ZHX2 ZIC2 ZKSCAN1 ZNF143 ZNF148 ZNF160 ZNF165 ZNF175 ZNF197 ZNF202 ZNF217 ZNF24 ZNF263 ZNF274 ZNF300 ZNF350 ZNF382 ZNF383 ZNF384 ZNF584 ZNF589 ZNF639 ZNF644 ZNF740 ZNF746 ZNF76 ZNF766 ZNF83 ZNF92

Column: 204_2021_3141_MOESM11_ESM.xlsx-S8-Unnamed_1
Caption: Supplementary file11 (XLSX 25545 KB)
Genes (390): AADAC ABAT ABCE1 ABL1 ACACB ACADVL ACOT13 ACSS2 ADAM10 AGAP1 AGO2 AGPS AIP AKAP1 ALAD ALDH1B1 ALKBH5 ANAPC16 ANKRA2 APEX1 ARHGDIA ARHGEF12 ARHGEF26 ARL5B ARPC4 ASB6 ASMTL ATG101 ATOSA ATP2B4 ATPSCKMT ATXN1 BABAM2 BBS7 BBX BCAR3 BCL3 BDP1 BICRAL BNIP2 BOD1 BOK BTN3A2 BUD31 C2 C5 CAMK2D CASP4 CBR3 CCM2 CCND1 CCNI CCPG1 CCSER2 CD109 CD44 CDC40 CEACAM19 CEBPB CEP76 CERT1 CETN2 CHN2 CIRBP CLCC1 CLP1 CLTA CLTB CLTC CLTRN CMTR2 COL1A2 COXFA4L2 COXFA4L3 CPD CRYZL1 CTH CUEDC2 CXCL1 CXCL5 CYB5R3 CYP11B2 CYP1A1 CYP4F11 CYREN DCAF16 DCAF17 DENND4A DENND4C DIO1 DLST DNAJA1 DNAJB1 DOCK4 DPH5 DPYSL2 DRAP1 DUSP1 DUSP14 DUSP6 DVL1 DYNLL2 EDNRB EEA1 EHHADH EIF2S1 EIF6 ELF1 EMG1 EMP1 ENDOD1 EPHA2 ERBB3 ETNK1 FAM149B1 FAM174A FAT1 FBXO25 FBXO8 FEM1B FKBP2 FLNC FNDC4 FRMD6 FTO FUBP1 FUCA1 FURIN G0S2 G6PC1 GADD45A GALNT2 GAPVD1 GCFC2 GFM1 GIMAP2 GINS1 GLB1 GLCCI1 GNA12 GNAI1 GNPDA1 GNPTAB GNS GOSR1 GPR87 GSTZ1 GTPBP4 HECTD1 HERC1 HGS HINT2 HMGXB4 HNMT HNRNPDL HPN HS2ST1 HSD3B7 HSPA13 HSPA9 IFI44L IMP4 INHBE IRAK2 IRF1 IRGQ ITCH JADE1 KAT5 KCNT2 KCTD6 KDELR1 KDM2A KIF13A KIF5C KLF7 KLHDC2 LAMB2 LAMC2 LCORL LDLRAD4 LIN37 LMBR1 LMTK2 LPIN2 LRBA LTA4H MAGI3 MAN1A1 MANBAL MAP3K2 MAP7 MARF1 MARS2 MBP MEF2D METTL1 METTL22 METTL23 MGA MGST3 MINPP1 MPI MPST MRFAP1L1 MRPL15 MRPL54 MRPS2 MRPS33 MTPAP MUS81 MYADM MYLIP NAXE NCOA3 NDUFA8 NDUFAF3 NFX1 NHSL3 NKAPD1 NMRK1 NNMT NPHP3 NR2C2 NR3C1 NTN4 NUCB1 OCEL1 OMA1 OSBP OSBPL11 PA2G4 PAH PARP9 PCCB PCTP PDCD4 PDIA6 PDRG1 PELI1 PHF23 PHLPP1 PIPOX PLCL2 PLEKHM3 PLIN2 PMEPA1 PNKP PNP POLDIP3 POLR2I POLR2K POLR3K POMGNT2 PON1 POR PPP4R3A PRKCA PROX1 PRPF38B PSMB8 PSMD6 PSME3 PTPRM PUM2 PWP1 PXN RBKS RBM10 REEP3 RHOB RHOQ RIC8A RICTOR RNF111 RNF115 RNF146 RP2 RPL27A RPP25 RRAGD RRM2B RSRP1 RUNDC3B S100A16 SAFB SAP18 SAYSD1 SBNO2 SCARB1 SCO2 SEC23IP SEMA3C SERPINA10 SERTAD1 SESN2 SF3B4 SGMS1 SH2D2A SH3BGRL SHMT2 SIGIRR SIGMAR1 SIRT1 SLC2A13 SLC2A2 SLC33A1 SLC35B4 SLC46A1 SLC66A2 SLC7A6 SMAGP SMARCA1 SMDT1 SMIM13 SMIM20 SMURF2 SNX19 SORL1 SOWAHC SPAST SPDEF SPRED1 SPRYD4 SPSB2 SPTBN4 SRP72 ST3GAL6 STAP2 STAT6 STEAP2 STK17A STK38 STOML2 SUGCT SUPT4H1 SUPT6H SYNRG TAF12 TAGLN TBC1D13 TBC1D14 TBC1D8B TCIRG1 TGFB2 TGFBI THAP4 THG1L TIFA TIGAR TIMMDC1 TIMP1 TM2D2 TMEM176A TMEM203 TMEM87B TMPRSS6 TNFRSF10D TNFRSF1A TNFRSF9 TOR1AIP1 TP53 TPR TRMT1 TRMT61A TSPO TUBE1 TXNRD1 UBA1 UBASH3B UBL4A UFL1 UFM1 UNC119B UQCRC2 USP46 VPS13C YTHDC2 ZBTB44 ZDHHC16 ZDHHC7 ZFYVE26 ZNF316 ZNF45 ZNF567 ZNF639 ZNF652 ZNF697 ZRANB2 ZYG11B

Column: 204_2021_3141_MOESM12_ESM.txt--gene_symbol
Caption: Supplementary file12 (TXT 24303 KB)
Genes (413): ADNP AHR AR ARID1A ARID1B ARID2 ARID3A ARNT ASCL1 ATF1 ATF2 ATF3 ATF4 ATF5 ATF6 ATF6B ATF7 ATRX BACH1 BACH2 BATF BCL11A BCL3 BCL6 BHLHE22 BHLHE40 BMAL1 CDX1 CDX2 CEBPA CEBPB CEBPD CEBPE CEBPG CLOCK CREB1 CREB3 CREB3L1 CREB3L2 CREB3L3 CREB3L4 CREB5 CREM CTCF CTCFL CUX1 DBP DDIT3 DEAF1 DMAP1 DNMT1 DNMT3A DNMT3B DUX4 E2F1 E2F2 E2F3 E2F4 E2F5 E2F6 E2F7 EBF1 EGR1 EGR2 EGR3 EHF ELF1 ELF3 ELF5 ELK1 ELK4 EOMES EPAS1 ERG ESR1 ESR2 ESRRA ETS1 ETS2 ETV1 ETV4 ETV6 FLI1 FOS FOSB FOSL1 FOSL2 FOXA1 FOXA2 FOXA3 FOXD3 FOXF2 FOXJ2 FOXK1 FOXK2 FOXL2 FOXM1 FOXO1 FOXO3 FOXO4 FOXO6 FOXP1 FOXP2 FOXP3 GABPA GATA1 GATA2 GATA3 GATA4 GATA6 GATAD1 GFI1 GFI1B GLI1 GLI2 GLI3 GRHL2 GTF3A HBP1 HES1 HES5 HEY1 HEY2 HEYL HHEX HIC1 HIF1A HINFP HMBOX1 HMGA1 HNF1A HNF1B HNF4A HNF4G HOXA1 HOXA10 HOXA7 HOXA9 HOXB13 HOXB7 HOXD3 HSF1 HSF2 ID3 IKZF1 IRF1 IRF2 IRF3 IRF4 IRF7 IRF8 IRF9 JARID2 JUN JUNB JUND KDM5A KDM5B KLF1 KLF10 KLF13 KLF2 KLF3 KLF4 KLF5 KLF6 KLF8 KLF9 KMT2A KMT2B LEF1 LHX2 LYL1 MAF MAFB MAFF MAFG MAFK MAX MAZ MBD1 MEF2A MEF2B MEF2C MEF2D MEIS1 MEIS2 MIER1 MITF MNT MSC MSX1 MTA1 MTA2 MTA3 MTF1 MXI1 MYB MYBL1 MYBL2 MYC MYCN MYNN MYOD1 MZF1 NANOG NCOA1 NCOA2 NCOA3 NCOR1 NCOR2 NEUROD1 NFAT5 NFATC1 NFATC2 NFATC3 NFATC4 NFE2 NFE2L1 NFE2L2 NFIA NFIC NFIL3 NFKB1 NFKB2 NFKBIA NFYA NFYB NFYC NKX2-1 NKX3-1 NONO NPAS2 NR0B2 NR1H2 NR1H3 NR1H4 NR1I2 NR1I3 NR2C2 NR2F1 NR2F2 NR2F6 NR3C1 NR3C2 NR4A1 NR4A2 NR5A1 NR5A2 NRF1 ONECUT1 OTX2 PAX3 PAX5 PAX6 PAX8 PBX2 PBX3 PDX1 PGR PITX1 PKNOX1 POU2F1 POU2F2 POU3F1 POU3F2 POU4F2 POU5F1 PPARA PPARD PPARG PRDM1 PRDM14 PROX1 RARA RARB RARG RBPJ RBPJL RCOR1 REL RELA RELB REST RFX1 RFX2 RFX5 RORA RUNX1 RUNX2 RUNX3 RXRA RXRB RXRG SATB1 SFPQ SIX2 SIX5 SMAD1 SMAD2 SMAD3 SMAD4 SMAD5 SMAD7 SMARCC1 SMARCC2 SNAI1 SNAI2 SNAPC4 SOX10 SOX11 SOX13 SOX17 SOX2 SOX4 SOX6 SOX9 SP1 SP2 SP3 SP4 SPI1 SPIB SREBF1 SREBF2 SRF SRY SSRP1 STAT1 STAT2 STAT3 STAT4 STAT5A STAT5B STAT6 TAF1 TAL1 TBP TBX21 TBXT TCF12 TCF25 TCF3 TCF4 TCF7 TCF7L1 TCF7L2 TEAD1 TEAD2 TEAD3 TEAD4 TEF TFAP2A TFAP2C TFAP4 TFCP2 TFDP1 TGIF2 THAP1 THAP11 THRA THRB TLX1 TP53 TP63 TP73 TSC22D3 TSC22D4 TWIST1 TWIST2 UBTF USF1 USF2 VDR WT1 XBP1 YBX1 YY1 ZBED1 ZBTB11 ZBTB16 ZBTB2 ZBTB33 ZBTB7A ZC3H8 ZEB1 ZEB2 ZFX ZHX1 ZHX2 ZIC1 ZKSCAN1 ZNF143 ZNF148 ZNF165 ZNF175 ZNF197 ZNF217 ZNF24 ZNF263 ZNF274 ZNF300 ZNF382 ZNF384 ZNF584 ZNF589 ZNF592 ZNF639 ZNF644 ZNF740 ZNF766 ZNF83 ZNF92
